Source: Rummagene, which extracts columns of genes from supplementary tables. Genes are given as human symbols even where the study used another organism, and not in the table's order.

Genes (9): ARIH1, CD274, CDK4, CDK6, CMTM4, SPOP, STT3A, STT3B, STUB1
Column: main.nxml-Table_2-Primers

Paper: PMC11004533
